Source: Rummagene, which extracts columns of genes from supplementary tables. Genes are given as human symbols even where the study used another organism, and not in the table's order.

Genes (7): BMPR2, PTPN13, ENG, ACVRL1, DSCAM, RASA1, DSCAML1
Column: jmedgenet-2017-105224.nxml--Gene_symbol
Caption: <0.01, were identified in ENG, ACVRL1 and BMPR2 (two other HHT genes) and RASA1 (**table 2**)  Variants of uncertain significance in known and candidate BAVM genesACVRL1RASA1ENGBMPR2DSCAML1DSCAMPTPN13

Paper: PMC6161649
